Paper: PMC3754869
Source: Rummagene, which extracts columns of genes from supplementary tables. Genes are given as human symbols even where the study used another organism, and not in the table's order.

Column: JEM_20122842.nxml--Gene; JEM_20122842.pdf-5-Gene
Caption: PARP1 protein (p.K633X) and a p.I919T substitution located in the catalytic domain of PARP1 (**Table 3**)  Summary of variations discovered in PARP1, MSH2, DDB1, DCLRE1C, MLH3, and XRCC5 after sequencing of expanded DLBCL cohortsPARP1MSH2DDB1DCLRE1CMLH3XRCC5
Genes (6): DCLRE1C DDB1 MLH3 MSH2 PARP1 XRCC5

Column: JEM_20122842.pdf-2-Gene
Genes (14): ATM BRCA2 CHEK2 DCLRE1C DDB1 EXO1 MSH2 MSH6 PARP1 PRKDC TNFAIP3 TP53 XRCC5 XRCC6

Column: supp_jem.20122842_JEM_20122842_sm.pdf-0-Gene
Caption: Supplemental Material
Genes (37): AICDA APEX1 APEX2 ATM ATR BLM BRCA1 BRCA2 CHEK1 CHEK2 DCLRE1C DDB1 DNTT ERCC1 ERCC2 ERCC3 ERCC4 ERCC5 ERCC6 ERCC8 EXO1 FANCA FANCC FANCD2 FANCE FANCF FANCG GTF2H4 GTF2H5 H2AX LIG1 LIG3 LIG4 MDC1 MLH1 MLH3 MRE11

Column: supp_jem.20122842_JEM_20122842_sm.pdf-0-Gene_1
Caption: Supplemental Material
Genes (37): MSH2 MSH3 MSH4 MSH5 MSH6 MUS81 NBN NEIL2 NHEJ1 PARP1 PMS1 PMS2 PNKP POLB PRKDC RAD23B RAD50 RAD51 RAD51B RAD51C RAD51D RAD52 RAD54B RAD54L RPA1 TNFAIP3 TP53 TP53BP1 UNG XPA XPC XRCC1 XRCC2 XRCC3 XRCC4 XRCC5 XRCC6
